Paper: PMC11131125
Source: Rummagene, which extracts columns of genes from supplementary tables. Genes are given as human symbols even where the study used another organism, and not in the table's order.

Column: bmjopen-2024-085312.draft_revisions.pdf-97-Unnamed_0
Genes (14): RPS25 RPS15 RPS17 RPS24 RPS23 RPS27 RPS20 RPS18 RPS28 RPS13 RPS21 RPS19 RPS16 RPS26
